Source: Rummagene, which extracts columns of genes from supplementary tables. Genes are given as human symbols even where the study used another organism, and not in the table's order.

Genes (6): APP, LPAR6, MEOX2, SH3KBP1, SPON1, PLCB4
Column: genes-16-00976.nxml-Table_1-Scheme

Paper: PMC12385899
